Source: Rummagene, which extracts columns of genes from supplementary tables. Genes are given as human symbols even where the study used another organism, and not in the table's order.

Genes (54): TREML2, SLC24A4, CD33, CD2AP, CHD6, DPP4, PCNX1, INPP5D, RFPL3, EXOC3L2, MTHFD1L, SPPL2A, CELF1, CR1, CDH4, GLIS3, TREM2, GCFC2, ASTN2, CLU, TTC27, HRK, APOC1, NECTIN2, TRIP4, EPHA1, AP2A2, APOE, VPS13B, MPZL1, MSRB3, NDUFAF6, LHFPL6, PTK2B, TOMM40, SLC4A1AP, CASS4, SORL1, CNTNAP2, RELN, CDON, FERMT2, ZCWPW1, SLC1A7, LUZP2, SCIMP, GAB2, SELP, ATXN7L1, ABCA7, MGAT4B, POLN, MS4A6A, LMOD3
Column: aging-07-0123-s001.docx-0-Gene
Caption: in the methods, we created a GRS with 93 SNPs associated with Alzheimer's disease (**Table S1**)

Genes (158): SLC17A4, TCF7L2, CSMD1, SYNPO2L, DLGAP1, LRP6, HHIPL1, OSBPL10, ZDHHC22, CAV1, TTLL5, BTD, DAB2IP, AOPEP, MIA3, CCDC157, ABCA1, ATP6V1C2, FNDC1, MSI2, PMAIP1, ARMH3, ZFPM2, MRAS, HFE, CASR, PRKCA, HDAC9, SCN5A, GCKR, BUD13, PLCE1, ZNF831, ABO, FES, ATP2B1, MLXIPL, KCNQ3, ZPR1, APOA5, MOV10, UMOD, BCHE, TNNT2, FLT1, E2F4, WDR33, ADAMTS2, DOCK6, PARK7, ACAD10, CMTM7, GCOM1, TAGLN, TMEM82, BAZ2B, PHYHIP, IFRD1, HNF1A, OTUD7A, APOB, SLC1A1, PARVA, YKT6, BMPR1B, WNT8A, FMN2, NTM, OBI1, STARD7, SH2B3, ATXN3, PLEKHO2, LPL, SMAD3, VEGFA, LITAF, NAA25, MTNR1B, SIK3, LDLR, NR1H3, JCAD, FTO, PPP4R3B, EDNRA, HEY2, RNF130, PDGFD, ABCB11, COL4A1, KCNN3, LIPA, ADAMTS12, NUGGC, TFAP2B, IGSF5, DTNB, SYK, ERRFI1, IL1RAPL1, G6PC2, TOMM40, TNIK, CETP, FADS1, SMG6, ANKS1A, AK1, CACNB2, GPM6A, FADS2, MTHFR, SYNE2, GALNT2, SLC39A8, ADAMTS7, MSRA, PSRC1, SLC12A9, SMARCA4, SEZ6L, LRP1, MYL2, PHACTR1, UBE2Z, NLRC5, ST3GAL4, CDH13, SEMA6D, LPA, PCSK9, INPP5D, ASZ1, PLD5, ALDH2, SLC25A52, CRYGN, WDR12, MTHFD1L, NRG1, SLC22A3, BCL2, ARHGAP42, HECTD4, HCN4, BCAP29, ZFHX3, EDC4, CDH9, SHISA6, LAMC2, KCNK13, PINX1, IFT88, SCN10A, CAPS2, CUX2
Column: aging-07-0123-s001.docx-1-Gene
Caption: in the methods, we created a GRS with 93 SNPs associated with Alzheimer's disease (**Table S1**)

Genes (91): CR2, CLSTN2, MADD, ACP7, PPARG, TCF7L2, HMG20A, SLC30A8, SRR, CACNA1D, SDHAF4, PEPD, ARHGEF7, SUPV3L1, HIGD1C, KCNJ11, AP3S2, CCN4, DNER, UCHL3, TCERG1L, G6PC2, TRIAP1, PEX5L, RBFOX1, OSCP1, INSR, MYSM1, OASL, TGFBR3, ZFAND6, CCNQ, CRY2, ST6GAL1, ACHE, JAZF1, R3HDML, DUSP9, TP53INP1, GAR1, PLXDC2, HHEX, SLC2A2, LAMA1, NOTCH2, SLC16A13, MRM3, HS6ST3, PAX4, GCKR, PCNX2, THADA, SGCG, FTO, CMIP, IGF2BP2, PTPRD, SLC22A23, ARHGAP22, CSMD1, CDKAL1, PLS1, GLIS3, CRACR2A, FITM2, RASGRP1, PRC1, GRK5, PROX1, AP3B1, HUNK, ARAP1, KIF11, RHOU, FADS1, IGF1, GPSM1, TMEM163, ZPLD1, MAP3K1, HNF1B, MTNR1B, SNX29, SEZ6L, SPAG16, ADCY5, KCNQ1, ZFAND3, CREB5, WFS1, KIAA0825
Column: aging-07-0123-s001.docx-2-Gene
Caption: in the methods, we created a GRS with 93 SNPs associated with Alzheimer's disease (**Table S1**)

Paper: PMC4359694
